Paper: PMC13721792
Gene lists read by software from the paper's tables and supplementary files (Rummagene). Names were converted to human gene symbols, whatever the organism studied; row order is not kept.

Column: v1.xml-Table_6-Gene
Genes (15): COL10A1, CST1, CST2, CST4, GRP, HTRA3, KLK4, LAMP5, MMP11, NOX4, POU2AF2, PPEF1, SFRP2, SIGLEC8, SLC24A2
